Gene lists read by software from the paper's tables and supplementary files (Rummagene). Names were converted to human gene symbols, whatever the organism studied; row order is not kept.

Genes (284): A2ML1, ABCA8, ACP3, ADAMTS16, ADAMTS2, ADAMTSL5, ADH1B, ADH7, ADIRF, AGR2, AGR3, AHNAK, ALOX12, ALOX15B, ANKRD35, ANLN, ANO1, ANXA1, ANXA8, ANXA8L1, ANXA9, APCS, APOBEC3A, ARHGEF10L, ARSF, ASPA, ASPG, ASPRV1, ATP13A4, ATP1A2, AURKA, AZU1, B3GNT9, BCAT1, BLNK, BMP1, BPI, BPIFB1, BPIFB2, C1QTNF7, C5AR1, CA9, CAB39L, CAMP, CAPN14, CAPN5, CCDC80, CCN1, CD207, CDK1, CEACAM8, CEBPB, CES2, CHI3L1, CIMAP2, CKS1B, CLEC11A, CLIC3, CMA1, COL11A1, COL12A1, COL5A1, COL6A5, COL6A6, CPA3, CPNE6, CRCT1, CRISP3, CRYAB, CRYBG2, CSTA, CSTB, CTNNBIP1, CTSK, CWH43, CXCL17, CXCL8, CYBB, CYP1B1, CYP2C18, CYP3A5, CYSRT1, DAPL1, DEFA1, DENND2C, DHCR7, DHRS1, DLGAP5, DMKN, DSC2, DSG1, DSG3, DUOX1, DUOXA1, ECM1, ECT2, ELANE, ENDOU, ENPP6, EPCAM, EPHX2, EPM2A, EPS8L2, EPSTI1, EVPL, FAM25G, FAM3B, FAM3D, FBN2, FCER1G, FCGBP, FGFBP1, FKBP10, FLG, FNDC1, FNDC3B, FST, FUT5, FUT6, GBP1, GBP5, GBP6, GFPT2, GJB2, GKN2, GLTP, GOLIM4, GPD1L, GPS2, GREM2, GYS2, HK3, HMGA2, HMGB3, HOPX, HPCAL4, IDO1, IFIT1, IFIT3, IGF2BP1, IGF2BP3, IGFL1, IKBIP, IL1RN, IL36A, IL36G, INCENP, ITGA8, ITIH5, IVL, JUP, KIF11, KIF23, KLK11, KLK13, KLK8, KRT1, KRT13, KRT15, KRT17, KRT28, KRT3, KRT4, KRT73, KRT74, KRT78, LAMA1, LAMC2, LDB3, LIPF, LPCAT1, LRRC15, LTF, LY6D, LY6G6C, LYPD2, MAB21L4, MAGEA9, MAPT, MARCKSL1, MCEMP1, MCM6, MFAP4, MINDY1, MKI67, MME, MMP1, MMP10, MMP13, MMP14, MMP2, MMP3, MMP9, MNDA, MPP7, MSR1, MTHFD2, MUC5AC, MUC5B, MX1, MXRA5, NCCRP1, NEGR1, NNMT, OCLN, OLFM4, OLFML1, P2RX1, P3H2, PADI1, PADI3, PEG10, PGC, PITX1, PKP1, PLA2G4B, PLIN2, PLLP, PLOD2, POSTN, PPL, PRSS27, PSCA, PTGS2, PTK6, PTN, PXDN, PYCR2, RAB27B, RHCG, RHOD, RNF141, S100A12, S100A14, S100A16, S100A9, SASH1, SCEL, SCIN, SDCBP2, SDHAF2, SERPINB1, SERPINB13, SERPINB2, SERPINE1, SH3BGRL2, SHMT1, SLC2A3, SLC39A13, SLC39A14, SLC7A8, SLURP1, SLURP2, SNCG, SPC25, SPINK5, SPINK7, SPRR2A, SPTBN2, STMN1, TACSTD2, TFRC, TGM5, THBS2, TIPIN, TMEM79, TMPRSS11A, TMPRSS11B, TMPRSS11D, TMPRSS11E, TOM1L2, TOP2A, TP53, TPX2, TRIM16, TTC22, TYMP, UBE2C, UBL3, VSIG10L, VSIG8, WNT4, ZG16B, ZNF185
Column: 41467_2021_25202_MOESM4_ESM.xlsx-g_EC-associated_risk_proteins-Gene_symbol
Caption: Supplementary Data 2

Paper: PMC8368010 (part 3 of 3)
